Paper: PMC7204943
Source: Rummagene, which extracts columns of genes from supplementary tables. Genes are given as human symbols even where the study used another organism, and not in the table's order.

Column: Table_2.XLSX-PTM_HOTSPOT-Gene_name
Caption: sites in one motif of 15 amino acids (aa) excluding the central modified site (**Supplementary Table S2**)  Click here for additional data file
Genes (594): POLDIP3 DMD CDK6 AHNAK RBM14 MTCL2 UTP6 LSM14B FOXO1 NSD2 LARP4 CLK3 ZEB1 P4HB EZH2 HNRNPH1 GMPS HK1 WAC CBLB RPS2 SPEN ACSF2 DCAF5 SORT1 RPL26 UBE2O ELAVL1 FSCN1 FRYL KRI1 NUCLEOLIN RBM39 AHCY HNRNPK MSH6 ZSWIM8 NUFIP2 HSP90B1 IK NOC2L COIL SYNCRIP HIPK2 ASNS COPB1 IDH2 TUBB4A PDS5A GTF2I PWP1 MAP4 CDK1 NKRF LCP1 POLR2A PHIP LARP4B BAG6 RRP12 TUBA1C NUP107 USP24 NOLC1 STAU1 TUFM UTP14A MAX RNPEP RBM6 PARP1 SNX9 H1-3 STOML2 PELP1 PRDX3 DCAF11 PLEC MSH2 CDC27 HUWE1 CHD1 USP37 NPM1 CBX1 H2AX PDCD11 VCL SND1 ELK4 BIRC6 MTA2 FUS RBMX CHERP MAPK3 FOS PDLIM5 MLLT1 ACIN1 HECTD1 PDS5B SMC4 NVL H2BC21 STRBP WIZ SENP1 SRSF4 ATXN2L BYSL NUP98 HSPA1L PHF3 NOP53 PSMD2 LRPPRC ZC3H18 DNM2 FLNC RIOK1 DHX16 CTTN HNF4A CEP44 KCNAB2 SF3B1 HNRNPA3 MSN LAS1L SPAG9 YTHDC2 HSP90AA1 PDCD6IP STK4 SRSF3 SUZ12 KIF4A AATF RBL2 RPL30 RSL1D1 WDR75 MYCBP2 GFPT1 LARP1 EHMT2 MCM4 HSPA1A ANXA11 ZNF318 EEF2 SEC16A CCT2 SUPT6H MAP1B ATP5F1A STAG2 H1-5 ZCCHC8 NOL11 SPTBN1 ZNF638 SRSF5 METTL3 CGN RBM15 ACLY DDB1 RPL19 XRCC5 CNOT12 LMNA ESF1 GTF3C1 STAT3 ATM MEF2C NOP2 FOXO4 PAPOLA HP1BP3 AP2B1 SYMPK TCOF1 PBRM1 HDAC6 DNMT1 DYNC1H1 RANBP2 PRKDC CUL4B SFPQ RB1 SNW1 ZC3H14 PIAS2 PPA2 VDAC1 RPL6 EHMT1 SHTN1 ANAPC7 WDR70 RPSA PPP1CA BRD4 UBR5 TCP1 PYGB CDC23 NSUN2 DIAPH3 DST SYNE2 NEFL RPL18A NXF1 GIGYF2 BTRC FLNB SMARCA2 TAF2 APEX1 MYBBP1A HSF1 RPS5 SMC1A PIP5K1A CBL GEMIN5 MTOR ACTN1 ATIC ANXA6 RACK1 DPYSL2 SMC3 PRPF40A FXR2 EPB41L3 H4C16 POGZ TLE1 BAZ1B DNTTIP2 MDC1 PML TP53 TPR FOXO3 PARN PPIF USP54 ANAPC1 CANX ATP2A2 CLOCK SBF1 PRPF8 MTDH TUBA1A SNX3 TCF20 JAK1 MATR3 ARID1A PHB2 H2BC11 ALYREF GLYR1 CSDE1 ARHGDIA JUN SREBF1 USP34 H3C1 ZDBF2 WRN IMMT NIPBL RGPD6 CBX3 RNF40 ORC2 DDX54 EIF4G1 YWHAE CTNNA1 PEX14 ZC3H11A RAD21 GSTP1 FOXM1 ZMYM3 MKI67 TRIP12 CEP131 SMARCC1 SPDL1 PRRC2A FASN BPTF ZNF644 ZYX CREBZF CSNK2B YLPM1 CKAP5 EPPK1 USP9X EIF5B IGF2R DIDO1 HNRNPD ANXA2 ESRRA BUB1B CHD3 MYH10 PTCD3 VCP RRP9 PYGL WDHD1 G3BP1 THOC2 DDX42 DCAF1 RRP1B INCENP ATP1A1 PCDH7 IRS2 TP53BP1 PYCR2 HELZ MCM3AP CEP170 ZC3HAV1 PCM1 ATAD2 IRF2BP2 ACTN4 PDIA4 PABPC1 HADHA CALR GAPVD1 PAICS NUP210 KIF23 RBL1 CNOT1 TPM4 CENPF KHSRP RUNX3 UBAP2L ECT2 UQCRC1 KIAA0930 ANKRD17 EP300 PICALM HSPA9 LTA4H TASOR2 SRRM2 NFKB1 EBNA1BP2 MRTO4 NEFM MACROH2A1 HNRNPA1L2 LMNB2 TRIM28 SRRM1 FZR1 EZR TJP1 U2SURP NUP133 NOP58 FTSJ3 ELL UBTF RFC1 H2AC21 PPP1CC ARID4B SP1 PPM1G KIF14 COPG1 NF1 ZBTB11 SART1 RECQL RAI1 NIFK IQGAP3 PUM1 RPS6 ANXA1 RICTOR AKT1 USP47 DOCK7 SCAF11 GYS1 FLNA SIRT3 RELA RPL4 RPL38 HNRNPF HSPA5 NBN RPS19BP1 JUND XRN2 AR PHRF1 RPLP2 NUP153 TUBA4A H1-4 EIF3L DVL2 CHD8 NUMA1 SMARCD2 OSBPL8 AHCTF1 EPB41L2 MDM2 RCC2 NES RSF1 TUBB2A DDX27 PALLD SKP2 SERPINH1 HSPA4 CAPRIN1 EEF1G HDLBP ODF2 PSMC2 PABPC4 NAP1L1 XRCC6 DNAJB6 KMT2A HCFC1 SNTB1 VIM CCT8 DDX20 TROAP TJP2 H1-1 PIAS1 CHEK2 SON PDK1 GAPDH NUP88 CAPN1 SRSF2 NUP93 PRMT1 USP10 RAD9A SERBP1 MAP2K5 INTS1 EXOSC10 ATXN7L3 CDK9 EIF4G3 HDAC1 RPS3A HSPA2 NOC3L DDX10 PUM3 SRP72 FAM120A NPEPPS BCL11A FAT1 RPL5 ITPR3 SGTB RPTOR LARP7 BEND3 SMARCA4 PUF60 MYOD1 SPTAN1 TSC2 CEBPZ IQGAP1 BLM MYH7 EDC4 XPO1 ADNP FUBP3 ANKHD1 PPP4R3A BCKDHA RPL7 ATAD2B CHD2 TRIM25 MACF1 GDI1 MLLT3 PRP4K NCOR1 BAZ2A DNMT3B RAB3GAP1 IGF2BP3 NRF1 ZC3H13 GATAD2B MYC NUP214 CHD7 DDX21 BCOR MOV10 PSMD1 RPL3 FN1 PDE12 SUPT5H ARHGAP29 CREB1 SF3B2 CDC20 SKIC2 HIF1A CTNNB1 SLTM DVL3 PNN MAPT UQCRC2 MYO5A TLN1 CPSF1 MYH9 CCT3 CAP1 PCNT UBR4 YBX1 IMPDH2 GDI2 PRRC2C TRRAP FXR1 HNRNPUL1 HSPA8 RTN4 EEF1A1 DSP MRE11 SIRT1 ZFR IRS1 RNF20 CHD4 KRR1 TDG ZNF865 MPHOSPH8 H1-10 CCDC86 PRRC2B AFDN H2BC13 ACACA HSPD1 NCAPD2 FKBP4 XPC

Column: Table_2.XLSX-XTALK_HOTSPOTS-Unnamed_6
Caption: sites in one motif of 15 amino acids (aa) excluding the central modified site (**Supplementary Table S2**)  Click here for additional data file
Genes (132): PML PARP1 FKBP4 GTF2I TPM4 RPL26 VIM H2BC13 TP53 RPL4 TRIM25 FUS FBL ALDH2 ATP2A2 BPTF H2AC20 H1-5 CAPRIN1 HNRNPA3 ANXA6 PRKDC SERBP1 AKT1 LMNB2 CTTN CDK1 FZR1 EWSR1 HSPA1A PLEC NUFIP2 PABPC1 LMNA RPSA PGK1 CCT8 MAPT HSPA9 DSP FLNA EEF2 H1-3 ATP5F1A DNTTIP2 NSUN2 CAP1 MYH9 RPS3A AHCY XRCC6 HSPD1 KHSRP HSPA5 HCFC1 ZFR RELA VCP SHMT2 RPS7 IQGAP1 FASN SUCLA2 SNAI1 RPL6 NOLC1 XRCC5 HADHA MATR3 CALR H4C16 H2BC11 HSF1 RPS12 ARHGDIA HSPA8 PRMT1 HSP90B1 PPIF NPM1 ACAT1 IK PHB2 RPL30 PUF60 GSTP1 FN1 SMARCA2 ANXA1 RPL10 RPL5 H3C1 RBM14 RPLP2 H2AX EEF1A1 NCOR1 RPL3 DDX46 APEX1 H1-4 TCP1 HNRNPD TCOF1 AP2B1 NUP98 SYNCRIP RPL19 EZR THOC2 AHNAK CCT5 ANXA2 NUCLEOLIN GLUD1 CKB H2BC21 ZC3H14 RPL23A PER2 CPS1 UBE2N MKI67 MSN RPL18A DLD U2SURP HSP90AA1 H2AC21 GAPDH RACK1 BEND3

Column: Table_1.XLSX-Sheet1-Unnamed_1
Caption: SIRT, of which 1,251 proteins have at least one PTM site (Figure 1B and **Supplementary Table S1**)  Click here for additional data file
Genes (1244): PSME3 SART1 H2AC21 EFTUD2 UBE2N REG4 ZBTB11 RPS14 DHX30 HDAC6 WAC LANCL1 CSDE1 MCM4 PRDX4 TSR1 IPO5 GEMIN5 FXR2 KRR1 PEX5 ACSS2 ACADVL MRTO4 NR1H4 ING1 CCDC86 ECHS1 CCAR1 NNT LTA4H NLRX1 HSPA4 BCOR RPF2 ATP5F1B CMYA5 ELL3 POLH SRRM1 CDKL1 CWC15 HSF2 PPP1CA HK1 CLOCK ACTN1 IMMT SORT1 PDE12 STUB1 GCN1 DIDO1 ZC3HAV1 NDUFS2 IQGAP3 NUP188 ACIN1 MDN1 H1-3 ANKRD28 CREBZF PEX14 RBM25 TDG ANAPC1 PWP1 XPO7 HERC2 RPL19 MNAT1 GABARAPL1 RPLP1 ARHGDIA ZNF354C KIF14 PGK1 HNRNPA1L2 PRMT5 EMC2 MDM2 AP1B1 DLST H1-4 YWHAE METTL3 TRAPPC12 UTRN PRDX3 NR1I2 SIRT2 ALDH2 DDX10 PRKRA ZC3H14 TSPYL1 SRSF4 RBL2 DOT1L ACLY MYH9 CANX RPL18A POLD2 RPS16 PRMT1 SCAF11 SCFD2 PC MTFR2 ALYREF HEY2 DOCK7 PYCR2 PARD6A NUP107 HDLBP UTP4 RAB3GAP2 FHL2 HDAC3 MRPL39 EIF5B XRCC6 TBL3 PRPF40A NXF1 TUFM CDC20 UTP14A OXTR NVL MTREX HASPIN SCNM1 CBX3 NES DBT INTS1 RRP7A THNSL1 LTF H4C16 CHFR RBM6 ASNS SGTB MOV10 SPTBN2 GLUD1 SMARCA4 MYEF2 NUDCD2 TUBB1 RTN4 SKIC2 INA IRF2BP2 REXO4 PABPC4 PARP1 AHI1 SKIC3 HSD17B10 BRINP1 PSMD12 VAMP7 CAP1 HELZ2 RBFA BAZ2A ARRB2 NUDT12 SARS2 XPC NIPBL SUV39H1 RPL10 TLE1 STK4 YBEY PMPCA CACNA1C CAPZA1 POP1 HSPA9 PLA2G4A RPS19BP1 RECQL4 DIS3 DPYSL2 PDLIM5 PCM1 FUS MFN1 UBAP2L DVL2 DCAF7 TBL1XR1 MAK16 NMNAT1 PGAM1 RPS12 SNAI1 RAD50 NOLC1 CDK6 CA5A CSNK2A1 ECT2 SYNE2 URB2 ZC3H11A SERBP1 NOS3 ACSF3 NOP53 EEF2 LCP1 ALDH18A1 EIF3E MYO1D GFPT2 LSM14B COPA PPP6R3 AGO1 POGZ MAP7D2 CEP89 PPIF LAS1L EPAS1 GANAB DNMT1 ZSWIM8 SIRT3 MAP1B CREB1 EPB41L2 ZC3H13 SUCLA2 SLC25A6 MCF2L2 IK PCDHGC3 RICTOR AKT1 N4BP2L2 RPS2 FANCI ELL TEX10 MPHOSPH10 BRIX1 CELSR1 FKBP1A URB1 KIF4A SEC23A SEC23B SMC2 CDC14B RABL3 EPPK1 HSPA8 RPLP0 KSR2 PNN MATR3 PDCD11 PI4K2B WDR12 TBCCD1 IRS2 NR0B2 BOP1 CAD MUTYH NUP98 DCAF5 DHX57 MDC1 FOXL2 ANKRD52 CHD1 NAP1L1 DNTTIP2 PYGL PIP5K1A TUBB8 RPL8 PARN ARF3 XRN2 NR1H2 SPDL1 RNPEP USP9Y SKP2 GTF2I AHR KHSRP ING2 NEFL ATP2A2 PITRM1 ACOT9 RBM39 RB1 TSC22D3 TRIP12 RIOK1 BPTF TASOR2 CORO1B USP11 TCOF1 BTRC HDAC1 UBE2O APP TADA2B PRP4K ATAD2 ZNHIT6 ASCC3 NIFK SNX3 AFDN NBN FOXO4 MSN SMARCC1 RPL30 ELAVL1 MRPS9 PDK1 ARHGEF26 MED12 BHLHE41 TUBA1C HBZ H3C1 FANCA UGGT1 GTF3C1 FN1 IQCB1 FOS RPN2 HDAC4 SREBF1 PDHB RBM15 MAPK3 LARP7 HSPA1A AP2B1 WDR77 PTCD3 IMPDH2 PIAS1 USP7 SNRNP200 SDHA KRI1 SART3 DNAJB8 NUFIP2 ARHGAP29 SERPINH1 OSBPL8 USP10 CPLX3 NUP214 NDUFA9 ESR2 MCM3AP USP9X XPO5 NUP210 PDCD6IP FLNA AATF SMAD7 CHCHD2 AKIP1 ORC2 HSPD1 FBL AR IDE CEP131 FKBP4 DDB1 FLNB PFAS MRPS30 SHTN1 MRPL37 SIRT7 MPHOSPH8 DNM1L CCAR2 CDK2 TP63 IRS4 KBTBD7 CNOT12 IPO4 ELK4 PSMC3 DDX27 YBX1 MRPL28 VCL PMPCB MYO5A NR1H3 HOXA10 DHX15 PIAS3 DAP3 IVD KPNA3 ARHGAP22 PCNT ZEB1 PIAS4 HSPA2 SRSF5 XPO1 HUWE1 WDR70 SF3B2 RPTOR NRF1 CDKN1B WDR43 ZNF785 PITPNA OGDH EIF4G3 BAG6 FOXP3 SSB POLA1 EIF4A1 AARS1 H1-5 DNM2 KIF5B USP37 PNP PHIP SP1 VDR RPGRIP1L CHD2 AKR1D1 NCOR1 ETFA RPL21 MCCC1 E2F1 ALDH1L2 SNRNP70 RPL6 USP24 MLLT3 TRAP1 NUP155 HDAC2 CKB BCKDHA TUBB2A POLRMT CDC27 ATM UBR4 CENPF MRPL42 AURKA TJP1 USP5 DNPEP NDUFA10 PAICS CCNB1 RIPK1 CSNK2A2 SNW1 MTA1 SEC24C DNMT3B ANAPC15 HCFC2 ZNF644 SPOP HELZ MTA2 CUL9 WAPL DSP MAP2K5 USP54 ZYX PHB2 ABCF1 SMARCD2 S100A9 CIITA SATB1 COPB2 PPA2 RRP1B DHX8 HNRNPH1 POLR2A FKBPL VCP ARID4B RRS1 TAF15 ATXN7L3 U2AF2 UPF1 U2SURP PWP2 CAPZB HNRNPUL1 UVSSA SUPT5H ATAD2B HECTD1 SPTBN1 PML ITPK1 WIZ SRPK1 RARS2 DVL3 VIM DDX24 RPS24 MRE11 HIF1A NEFM KRT79 KAT2A GTF2A1 ACTR2 NT5DC3 SPAG9 SEC16A FAF1 DLAT H2BC13 STAU1 EIF3L NSMCE4A GNL2 PSMC5 ELP1 UBE2D1 CEP170 NSA2 ASS1 ZNF550 GART AAR2 ETHE1 G6PD RPS23 SRSF2 GRN ATP5F1A DCAF1 SFRP4 NUP88 NADK2 MAX IDH2 PLEC PSMC2 SMC1A RACK1 PPM1G PSMD1 EHMT1 DDX51 MLF1 ANKHD1 MANSC1 TRIM28 MAPT ALAS1 BLM EDC4 CSNK2B BMS1 DDX31 NPEPPS NOC4L DDX54 VHL FASTKD4 KCNAB2 PDHX METAP1D PSMD2 KYNU SUCLG2 MOAP1 PRDX5 WDR3 MECOM TCP1 TRIM25 KPNA2 ANAPC7 EIF3I WDR6 MACF1 CNOT1 PYCR1 FAT3 MACROH2A1 KIF1A DVL1 IARS2 PYGB TOMM40 CLK3 PES1 DCAF13 ZNF318 RPS3A PDHA1 DMD FTSJ3 FMR1 TTLL12 ACSL3 PBRM1 HECW2 FXR1 GPT2 ATXN2L LAMA3 ACAT1 XPA CYB5R1 CHD4 PER2 RAD51 RPL10A VIRMA CHD7 ATAD3A CAPN1 STAT3 NOP14 FTSJ1 NIT1 PSMG4 CPS1 CNP SUPT6H CTNNA1 UGDH EXOSC10 NOC3L HSPA5 COPB1 IGF2R CSE1L MAGED1 USP48 ALDH1L1 ZCCHC8 PCDH20 DCAF11 GNL3 SND1 CCT8 ACTN4 KRT78 EIF4G1 VDAC1 KPNB1 MKI67 RPS5 CCT3 PHRF1 BIRC6 VWA8 ZCCHC3 RPS10 HIPK2 HEATR1 EP300 RPL23A NHLH2 DYRK3 SHC1 PDIA4 RRP1 DYNC1H1 RUNX3 NOL9 RBM28 EWSR1 FAT4 ZC3H18 EPB41L3 INCENP RBM14 RBBP7 KCNA4 TUBB4A CBX1 AHNAK PALLD CDK1 RAD21 MYO1B RPL5 CLTC ANXA1 KIF23 HDHD5 POLR1A RGPD6 ZNF346 NDUFS1 WRN GSTT2B KAT2B NPM1 GYG2 GDI2 PRPF8 ZDBF2 HNF1A THEM4 CRNKL1 SMC3 KRT3 S100A8 NCAPD2 MYH14 SPEN COPG1 WDFY1 MEF2C RRP9 DDX42 CDC23 PSME2 CCT2 RBMX MRPL44 CERKL DDX21 GDI1 WDR18 MLLT1 DDX56 LMNB2 RBP1 CUL4B FOXM1 BRD4 ZNF512 ACTR3 SCLT1 HNRNPF RPS26 EZH2 KIAA0232 SRSF3 RUVBL1 DST RPL4 CUL4A PELP1 DHX37 MRPL38 KAT5 MSH2 PPP2R1A PRRC2A KIAA0930 FLAD1 BCL11A PAPOLA EIF3D ILF2 RPS6 USP47 GLYR1 RPS7 AHCY CUL7 RTCB TUBA1A CPSF1 PCDH7 CENPA ZNG1A HNRNPK SLTM LARP4B NOL6 EGLN3 SMARCC2 RANGAP1 H2BC11 NCKAP1 ZFR ESF1 DYRK1A MAPK8 NUP205 NAA15 MYCN HP1BP3 GAPVD1 ZNF865 IBA57 PHLDB3 MLYCD SON IRS1 TNNI2 HNRNPA3 FGF10 ME2 RPL7 PDS5B PDP1 PUF60 SUPT7L DDX18 NAT10 HSCB RSL1D1 FBF1 SFPQ PPARGC1A MYCBP2 G3BP1 RAI1 SMC4 TP73 SIRT5 SETD7 MSH6 KAT8 ATP5F1D DHX36 TUT7 POLD3 ACSF2 ABCE1 MTCL2 CPSF3 CLUH PIK3R1 CTNNB1 TCF20 MMAA SMARCA5 GBP6 COPS5 SDHB MCM5 TMEM25 NARS1 CELSR3 RIF1 GCDH PCK1 MRPS22 CHERP NEDD8 BUB1B RPL26 GTPBP4 DHX38 UQCRH CHEK2 UTP25 OPA1 GPX1 STOML2 KCNA5 NOL10 XRCC5 PGAM5 TTF2 MRPS18B WDR75 BAZ1B NF1 PRAME PDS5A MAP1LC3B SET DDX20 STAG2 DLD UTP18 NUP160 SF3A1 HOXB5 UBE2R2 CALR RBBP4 TXLNA DNAJB6 RFC1 HES1 MYO1C NT5DC2 SNX9 JUND RPSA PNPT1 WDR46 PPP1CB PUM3 XPOT GEMIN4 MTG2 ODF2 HSF1 CEBPZ TAF2 SMU1 EIF6 COPS4 CPOX HPS3 STK11 H2BC21 COL5A1 SUZ12 EEF1A1 DEGS1 TUBB3 TPM4 LRRC47 PIAS2 SKI FZR1 FAT1 UQCRC2 SRP68 GIGYF2 PSMC6 RPS19 CCNDBP1 TOP1 PABPC1 SLC25A5 FOXO3 NSD1 APEX2 RCL1 RNH1 AARSD1 ESR1 RPL15 RPL14 TTF1 MYOD1 HIC1 RAD9A RPL38 KMT2A CBL GTF3C3 RARA MTDH PRPF6 USP34 GLS ANXA11 RNF20 PICALM HERC5 HNRNPD RRP8 MYH7 COIL HES5 UTP20 NSUN2 SMCHD1 HNF4A SLC22A23 SOST XAB2 ABCF2 CLPX PIH1D1 SIRT4 SBF1 MAP2K4 SERPINB4 TM9SF4 BCL6 TJP2 ACSS1 TRRAP H1-1 MTOR IGF2BP2 GAPDH CTCF ZNF263 SNTB1 CAPRIN1 SUGP2 FBXO7 PRRC2C SLC25A13 PTPN4 HSP90B1 MCCC2 PPARG SMARCA2 GCKR NOC2L NOL11 ATIC GYS1 ATP1A1 MIPEP LARP1 NUP133 OASL EZR HOXB9 JUN UBR5 TSC2 DDX23 MVP DICER1 ESRRA PPP1CC SRRM2 UBE2I NCBP1 MTHFD1L IQGAP1 TNPO1 UBTF TLN1 PPP4R3A RECQL RRP12 THOC2 PRRC2B HCFC1 BEND3 RUVBL2 FADS1 GSTP1 CCT5 MRPS23 APEX1 SYMPK TUBA4A PLOD1 NDUFS7 HSP90AA1 TINF2 IGF2BP3 GSTT1 FRYL YTHDC2 LMNA MCM10 HYOU1 SPTAN1 PUM1 AQR KDM1A NOP58 ACAD9 RPS15 PFKP PREP RPL3 ESRRB LONP1 ZBTB38 SEC13 RBM34 PCK2 ZBTB7A SENP1 RANBP2 IPO7 AARS2 DYNC2I1 AHCTF1 ATG7 DNAJA1 GMPS PGAP1 HADHA ARID1A TULP3 RELA TPP2 CHD8 NUDT21 CBLB PATZ1 WDHD1 NKRF H1-10 SIRT6 XRN1 THOC5 PCCA FOXO1 SP140 CELSR2 SHMT2 PARP2 FASN TSPYL2 MYC FLNC MRPL1 NUMA1 JAK1 RPS4X RSF1 LARP4 CDK9 FASTKD5 NDUFV1 AKIRIN2 ZNF669 DHX16 CHD3 ITPR3 HSPA1L SRP72 SURF6 NSD2 CEP44 GFPT1 COPG2 RAP1A MYH10 ACACA ATG5 RCC2 TROAP MYBBP1A MAP4 DIAPH3 EBNA1BP2 POLE DDX52 FUBP3 NDN NOP2 GLI1 VWA3B GATAD2B RIPK3 PPARA P4HB FECH CGN OAT SAMD11 RPL7A SIRT1 MCM6 FAM120A NUP153 UTP15 YLPM1 NUP93 UTP6 RPL9 ZMYM3 TP53 CTTN STRBP H2AX NUCLEOLIN BMAL1 SYNCRIP FH GPAM RPLP2 POLDIP3 ANXA2 LRPPRC EHMT2 H2AC20 BYSL CKAP5 KARS1 HMGCL TGM3 PRKDC ZMIZ1 ZNF638 ECH1 TP53BP1 PSMG3 EEF1G UQCRC1 FSCN1 WARS1 RNF40 PHF3 RBL1 NLE1 USP22 PUS7 SF3B1 ANXA6 NFKB1 TPR ANKRD17 WDR36 EED ADNP RAB3GAP1 DDX46
